Paper: PMC8052449
Source: Rummagene, which extracts columns of genes from supplementary tables. Genes are given as human symbols even where the study used another organism, and not in the table's order.

Column: 41467_2021_Article_22549.nxml--Gene
Caption: few dozens of functional RNA structures have been characterized in the human genome (Table **1**)  Experimentally validated (bona fide) RNA structures in human genes that satisfied PrePH search criteriaENAHSF1DSTDNM1PLP1ATE1
Genes (6): DNM1 DST SF1 ENAH ATE1 PLP1

Column: 41467_2021_22549_MOESM5_ESM.txt--RBP
Caption: KD. This procedure yielded a set of 1135 candidate exon loop-outs (Supplementary Data File **4**)  Supplementary Data 4
Genes (37): FUBP3 CSTF2T HNRNPK NCBP2 QKI DDX59 LSM11 FKBP4 XRN2 RBM22 EIF3D TIA1 LARP4 SRSF1 PPIG GRWD1 RBFOX2 DDX3X U2AF1 BUD13 U2AF2 ILF3 IGF2BP3 EFTUD2 DDX55 SF3B4 SF3A3 PRPF8 FAM120A NKRF XPO5 DDX6 RBM15 PTBP1 SUGP2 LIN28B HNRNPM

Column: 41467_2021_22549_MOESM5_ESM.txt--gene_name
Caption: KD. This procedure yielded a set of 1135 candidate exon loop-outs (Supplementary Data File **4**)  Supplementary Data 4
Genes (128): FLOT2 RABL6 FGFR3 FGFR1OP2 SRRT VPS29 MYO9B MAP4K4 HNRNPH1 LDB1 EPB41L2 PFN2 BCL2L2-PABPN1 EHMT2 PLEKHA1 HNRNPD PUM2 TPM1 RHOF SLC44A1 CARM1 CCNL2 ARHGEF11 ZNF384 ZDHHC16 AKAP9 UBP1 HP1BP3 FLNA HYAL2 SRSF6 CLK2 MBNL1 ATP2A1 FUBP3 EHBP1 EIF2B5 RALGAPA1 UBE2D3 NF1 PRPF40A ZNF207 MYO18A ENAH HNRNPDL SLMAP SCAMP3 S100A16 CCDC88A NOP56 MBTD1 ADGRL2 SREK1 DDHD1 MAP3K7 TIAL1 WSB1 SMARCD1 MAX IVNS1ABP SF3B3 IQSEC1 PITHD1 SETD5 HNRNPH3 ADGRG6 PUF60 ACIN1 RBM14-RBM4 COL4A5 ENC1 NPIPA1 SRSF1 RSRC2 KTN1 BCL2L2 NUMB PICALM ARHGEF1 PTP4A1 KIAA1191 RBBP6 VEGFA SRRM1 GNB2 BAG6 STRADA DCAF8 RPS24 MTSS2 C2orf42 YAP1 ATXN2L ZC3H11A SORBS1 GOLGA2 NSMF AFDN RSRP1 PI4KB ARFIP2 SEPTIN6 HNRNPC MSL1 RBM5 CUL7 UAP1 NFE2L1 PRP4K ATG9A PIKFYVE NDRG2 UNK ANKUB1 MATR3 YPEL3 DST RBM39 MYADM EPB41 ADD3 CCNL1 DCTN2 TCF12 AUP1 NBPF20 EXOC7 CTNND1

Column: 41467_2021_22549_MOESM4_ESM.txt--RBP
Caption: is, long-range RNA structures that bring an RBP binding site closer to the regulated exon**3**  Supplementary Data 3
Genes (29): RBFOX2 PRPF8 RBM15 CSTF2 UCHL5 DDX59 PTBP1 U2AF2 CSTF2T DDX6 RBM22 QKI NKRF BUD13 TIA1 NOL12 SF3A3 DDX3X EIF3D HNRNPK SRSF1 LARP4 HNRNPM NCBP2 EFTUD2 PPIG U2AF1 GRWD1 SF3B4

Column: 41467_2021_22549_MOESM4_ESM.txt--gene_name
Caption: is, long-range RNA structures that bring an RBP binding site closer to the regulated exon**3**  Supplementary Data 3
Genes (52): PHKB EML4 HNRNPA2B1 NASP PICALM C2orf42 SETD5 WSB1 EIF4G2 MBNL1 SEC31A EHMT2 CLK2 PRPF40A HNRNPC DCAF11 RBM39 BCLAF1 SRRM2 NPIPA1 CCNL1 MYO1B PUM2 RBBP6 UBE2D3 CCNL2 PTP4A1 ENAH RALGAPA1 NSMF BAG6 NFE2L1 NBPF20 MYO18A MAP3K7 EPB41L2 FZD4 GNB2 IP6K2 SREK1 MAP4K4 AFDN HNRNPDL ZNF207 VPS29 VEGFA MAX HNRNPH1 NUMB FIP1L1 DNAJC5 HNRNPD
